Paper: PMC7324671
Gene lists read by software from the paper's tables and supplementary files (Rummagene). Names were converted to human gene symbols, whatever the organism studied; row order is not kept.

Column: fimmu-11-01303.nxml--Target_gene
Caption: information of the primers used for semi-quantitative PCR and real-time PCR is listed in **Table 1**  The sequence of the primers used for PCR in this studyPRDM1IRF4BCL6PAX5GAPDHGLTαPSTαCTα
Genes (5): BCL6 GAPDH IRF4 PAX5 PRDM1
